Paper: PMC6091441
Gene lists read by software from the paper's tables and supplementary files (Rummagene). Names were converted to human gene symbols, whatever the organism studied; row order is not kept.

Column: mmc7.xlsx-RQ1-CAMP1-Unnamed_1; mmc7.xlsx-RQ2-CAMP_1-Unnamed_1; mmc7.xlsx-RQ1-CAMP2-Unnamed_1; mmc7.xlsx-RQ2-CAMP2-Unnamed_1; mmc7.xlsx-RQ1-CAMP3-Unnamed_1; and 1 more
Caption: Supplementary material
Genes (7): ID1 C2 C6 C7 C5 C4A C3

Column: mmc5.xlsx-RQ1-CAMP1-Unnamed_1; mmc5.xlsx-RQ2_CAMP_1-Unnamed_1; mmc5.xlsx-RQ1_-CAMP2-Unnamed_1; mmc5.xlsx-RQ_2-CAMP2-Unnamed_1; mmc5.xlsx-RQ1-CAMP_3-Unnamed_1; and 1 more
Caption: Supplementary material
Genes (7): ACKR2 CENPX DIO3 DIO2 UBA7 MAB21L3 ID1
